Source: Rummagene, which extracts columns of genes from supplementary tables. Genes are given as human symbols even where the study used another organism, and not in the table's order.

Genes (797): A2M, AAAS, ABL1, ABO, ACAD9, ACBD3, ACE, ACE2, ACOX1, ACSF3, ACTR1A, ACTR2, ACTR3, ACVR1, ACVR1B, ACY1, ADAM12, ADAM17, ADAM9, ADAMTS6, ADGRB1, ADGRG7, AGER, AGPS, AGR3, AGTR1, AGTR2, AJUBA, AKAP17A, AKR1B1, AKR1B15, ALDOA, ALG11, ALG5, ALG8, ALPI, ANAPC1, ANKFN1, ANKS6, ANKZF1, ANXA13, AP2M1, APBA1, APOBEC3F, APRT, ARF1, ARF5, ARF6, ARHGAP26, ARHGEF18, ARID1A, ARNT, ARPC3, ARPC4, ARPC4-TTLL3, ARSD, ARVCF, ASAP1, ASB7, ASCL1, ASH2L, ATG14, ATG16L1, ATP5PB, ATP6AP1, ATP6AP2, ATP6V0A4, ATP6V0B, ATP6V0C, ATP6V0D1, ATP6V1A, ATP6V1B2, ATP6V1C1, ATP6V1E1, ATP6V1G1, ATP6V1H, ATRX, B3GNT7, B4GALT7, BAALC, BAMBI, BAX, BCL9L, BCS1L, BECN1, BECN2, BEX1, BNIP5, BPTF, BRD2, BRD4, BRF1, BRPF1, BZW2, C1orf174, C1orf74, C20orf202, C2orf78, C3, C3AR1, C4BPB, C5, C5AR2, C5orf15, CAB39, CABIN1, CAPN8, CAPN9, CASP5, CAV1, CCDC178, CCDC22, CCDC77, CCDC91, CCDC93, CCHCR1, CCNI, CCR1, CCR2, CCR3, CCR5, CCR9, CCRL2, CCZ1B, CD46, CDC42, CDCP1, CDH12, CDK7, CENPF, CENPV, CEP350, CFTR, CHD6, CHD7, CHD8, CHIC2, CHMP2A, CHRNB3, CHRNB4, CIB1, CLCA4, CLIP4, CLTC, CNOT1, CNOT4, CNOT6L, CNTRL, COL17A1, COL7A1, COLEC11, COMMD2, COMMD3, COMMD3-BMI1, COQ7, CPAMD8, CPN2, CPOX, CPVL, CR1, CRYAA, CRYBB2, CSNK2B, CTSB, CTSK, CTSL, CTSS, CTSV, CUL4A, CX3CL1, CXCL9, CXCR6, CXXC1, CYB5B, CYS1, DCAKD, DDC, DDI2, DDX10, DDX18, DDX47, DDX60, DENR, DGKE, DHX16, DLGAP4, DMGDH, DNAJC19, DNM2, DNMT1, DNMT3A, DNMT3B, DONSON, DPEP1, DPEP2, DPF2, DPH5, DPP3, DPP4, DPP9, DPYSL3, DRD1, DRD2, DRD3, DRD4, DRD5, DTX2, DUSP28, DYRK1A, EARS2, EBP, ECM2, ECSIT, EEF2KMT, EGFR, EGR1, EIF2B1, EIF3C, EIF3CL, EIF3I, EIF4E2, EIF4G2, ELANE, ELL, ELOA, ELOB, ELOC, ELOVL3, ELP3, EMC1, EMC10, EMC2, EMC3, EMC4, EMC6, EMC7, EMC8, EMC9, EP300, EPHX3, EPYC, ERBB2, EREG, ERGIC1, ERI2, ERP27, ERP44, ERVV-2, ESR1, ESR2, ETFA, EXOC2, EXOC8, EXT1, EXTL3, F13B, FAM162A, FAM229A, FAM25A, FAM78A, FAM91A1, FASTKD5, FBXO22, FBXO33, FBXO42, FBXW2, FCAMR, FEM1A, FIG4, FLT3, FMN2, FNDC10, FNTB, FOXM1, FRYL, FSD1, FSTL4, FURIN, FYCO1, G3BP1, GALNT5, GAPDH, GAREM2, GBGT1, GBP3, GDA, GDF6, GIGYF2, GINS1, GLIPR1L1, GMDS, GNB1, GNB5, GNPTAB, GOLGA2, GOLGA8A, GOLGA8O, GP2, GPAA1, GPR155, GPR50, GPR55, GPRIN1, GREB1L, GRID1, GRPEL1, GTF2B, GTF3C5, GTPBP4, H1-4, H2AZ1, H2BC11, HAO1, HAT1, HDAC9, HDGFL2, HDGFL3, HEMK2, HEPH, HHEX, HIF1A, HIPK4, HIRA, HK1, HKDC1, HMGB1, HMOX1, HNF4A, HNRNPA2B1, HOMER2, HOXB3, HS2ST1, HSD17B14, HSD17B2, HSD17B4, HSD3B1, IER5L, IFI44, IFNAR1, IFNAR2, IFNGR1, IFNGR2, IFTAP, IGDCC3, IGF1, IL10RB, IL17RA, IL1R1, IL1R2, IL23A, IL6, ILK, INTS2, INTU, IRAK3, IRF8, IRS2, ISCA2, JAK1, JAK2, JARID2, JDP2, JMJD6, JUN, KAT14, KAT6A, KCNH3, KCNK18, KCNMB3, KCNS1, KCTD5, KDM1A, KDM3B, KDM6A, KITLG, KLHL21, KMT2D, KRT15, KRTAP15-1, KRTAP4-7, KRTCAP2, LAMA4, LAMP2, LAMP5, LBH, LCMT1, LCN2, LCT, LDB1, LDLRAD3, LGALS3BP, LGI2, LGR4, LIMD1, LIN54, LMAN2, LMLN, LRIT3, LRP12, LRRC19, LRRC2, LRRC66, LRRFIP2, LST1, LTF, LTK, LYN, LZTFL1, MAML1, MAPK1, MAPK3, MAS1, MAT2B, MBTPS2, MDGA2, MDH2, MED17, MEX3D, MGAM2, MIB1, MIDN, MIPOL1, MIXL1, MKX, MMGT1, MMP21, MMS19, MNAT1, MOGS, MPG, MPHOSPH8, MRAP2, MRPS2, MRPS25, MRPS27, MRPS5, MT1A, MT1H, MTSS2, MTTP, MUC21, MYCL, MYDGF, MYL6B, MYO1H, MYO7B, MYOCD, NAA40, NAGK, NARS2, NAT2, NDNF, NDOR1, NDRG4, NDUFA2, NDUFAF1, NDUFAF2, NDUFB2, NDUFB9, NECAB1, NEU1, NGDN, NHERF1, NHLH2, NKAP, NKRF, NKX3-1, NME3, NOC4L, NOMO1, NONO, NPC1, NPC2, NPIPA5, NPTX2, NR2F6, NR5A2, NR6A1, NSMCE4A, NUAK2, NUDT16L1, NUDT4, NUP62, NUTM2B, OAS1, OAS2, OAS3, OC90, ODF4, OFD1, OGG1, OLIG1, OR2V2, OR52W1, OR5K3, OR8K5, OS9, OSBPL8, OTUD6B, P3H1, PABPC1, PAH, PAK5, PARPBP, PCBD1, PCDH17, PCDH19, PCF11, PCID2, PCNT, PDAP1, PDP2, PDPR, PDZRN4, PECAM1, PEG10, PEG3, PFDN4, PGBDF, PHF6, PHIP, PI3, PI4KB, PIAS1, PIAS2, PIAS3, PIGO, PIGR, PIK3C3, PIR, PITPNM1, PKP2, PLCD3, PLD3, PLIN2, PLIN3, PLIN4, PLIN5, PLXDC2, PMCH, POLA1, POLR3A, POLRMT, POTEC, POU5F1, POU6F2, PPARG, PPHLN1, PPIL3, PPRC1, PPT1, PRAME, PRODH2, PRPF40B, PRR15L, PRRC2A, PSAP, PSMA4, PSMB9, PSMD4, PSME1, PTBP2, PTGES2, PTPN11, PTPRR, PTPRS, PWWP3B, RAB18, RAB1A, RAB2A, RAB7A, RAC1, RAC2, RAD23B, RAD54L2, RANBP10, RBM28, RBM44, RBX1, RDX, REEP6, RFX1, RHBDD3, RHOA, RITA1, RNASEK, RND2, RNF126, ROR2, RP1, RPE, RPEL1, RPF2, RPH3A, RPL12, RPL35, RPP21, RPS11, RSPH1, RTN4, RTP3, S100A12, S100A7, SAA1, SAA2, SAAL1, SACK1B, SACM1L, SARDH, SCAP, SCYL2, SDS, SEC22C, SEC24B, SEC61G, SEPSECS, SERTAD4, SETD1A, SFPQ, SFT2D1, SH3YL1, SHD, SHF, SIAH1, SIGMAR1, SIK1, SIL1, SIRT1, SIRT5, SLC1A5, SLC22A17, SLC22A25, SLC25A24, SLC25A28, SLC25A29, SLC28A1, SLC30A9, SLC37A3, SLC38A12, SLC39A4, SLC3A2, SLC46A3, SLC4A4, SLC6A20, SLPI, SLX1A, SMAD4, SMAD5, SMARCA4, SMARCA5, SMARCB1, SMARCC1, SMARCD2, SMARCE1, SMCO1, SMG5, SMIM22, SNAI1, SNUPN, SNX27, SORCS2, SPANXA1, SPATC1, SPEN, SPNS1, SPTY2D1, SRP54, SRPK1, SRRD, SSH1, STAG2, STAMBP, STK11, STOX2, STX4, SUPT16H, SUV39H2, SYNC, TAPT1, TAS2R41, TAT, TBCA, TCEAL9, TCF19, TCN1, TDRKH, TEFM, TET1, TET2, TET3, TFAP4, TFF1, THAP7, THBS4, THSD4, TIMM10, TIMP2, TINF2, TIPE1, TM4SF20, TM6SF1, TMED9, TMEM106B, TMEM151A, TMEM176A, TMEM182, TMEM266, TMEM41B, TMEM97, TMPRSS2, TMPRSS4, TNF, TNPO1, TOM1L1, TOMM70, TONSL, TOR1AIP1, TOX, TPRG1, TRAF3, TRDMT1, TRIAP1, TRIB1, TRIM28, TRIM59, TRIP12, TRMT6, TRMT61A, TSPY1, TTLL9, TUBAL3, TYK2, UBAP2L, UBR4, UBXN6, UBXN7, UGP2, ULK1, UROD, USP17L1, USP17L11, USP33, UST, UTRN, UVRAG, VAC14, VCP, VGLL3, VMA12, VMP1, VPS11, VPS26A, VPS29, VPS35, VPS39, VSTM2A, VTA1, VTN, VWCE, WASHC1, WASHC4, WDR18, WDR81, WDR82, WDR91, WIPF2, WLS, WRAP53, XAGE2, XCR1, YJU2, YTHDF1, ZBTB26, ZBTB41, ZC3H15, ZC3H18, ZDHHC5, ZEB2, ZFP91, ZKSCAN2, ZMYM2, ZNF217, ZNF250, ZNF257, ZNF439, ZNF488, ZNF503, ZNF552, ZNF567, ZNF599, ZNF616, ZNF628, ZNF791, ZNF799, ZNF880, ZNRF1, ZYG11B
Column: jvi.01276-23-s0004.xlsx-plasmid_vs_d0_gene-id; jvi.01276-23-s0002.xlsx-d0_vs_d14_gene-id; jvi.01276-23-s0005.xlsx-plasmid_vs_d0_gRNA-Gene; jvi.01276-23-s0003.xlsx-d0_vs_d14_gRNA-Gene
Caption: jvi.01276-23-s0006.xlsxRaw data for statistical analyses  Click here for additional data file

Paper: PMC10734423
